Gene lists read by software from the paper's tables and supplementary files (Rummagene). Names were converted to human gene symbols, whatever the organism studied; row order is not kept.

Genes (725): ABCB6, ABTB2, ACAT2, ACTG1, ADAM10, ADAMTS3, ADARB1, ADD3, ADPRS, AGPAT5, AIFM2, AK4, AKAP12, ALDH18A1, ALDOA, ALDOC, ALKBH5, AMPD2, ANG, ANGPTL4, ANKLE2, ANKRD10, ANKZF1, ANO6, ANTXR1, ANXA3, AP1S2, APOL1, APOL2, ARFIP2, ARHGAP27, ARHGEF7, ARID3B, ARID5A, ARL4C, ARRDC3, ASAP1, ASAP2, ASF1B, ASXL1, ATAD2, ATG9A, ATP1B1, ATRX, AVPI1, AXIN1, AZIN2, B4GALNT4, BACE2, BACH1, BCKDK, BCL2L1, BFAR, BFSP1, BHLHE40, BID, BIRC5, BMAL1, BNIP3, BNIP3L, BOK, BPNT2, BTBD6, BTN2A2, BUB1, BZW1, C11orf68, C1QL1, C2orf15, CA9, CABLES1, CACHD1, CADM1, CALM1, CAMK1D, CAPN12, CAPN5, CARD10, CARS2, CASK, CAST, CAVIN1, CCDC102A, CCDC107, CCDC80, CCDC85C, CCDC9B, CCN2, CCN3, CCND1, CCNG1, CCNG2, CCNY, CCR1, CD44, CDC42EP1, CDCA5, CDCP1, CDK18, CDK2AP1, CDS2, CDT1, CENPF, CENPQ, CENPU, CEP112, CEP250, CEP55, CEP95, CHN1, CHRAC1, CHST14, CHSY1, CIC, CITED4, CLK3, CNOT11, CP, CRAMP1, CRKL, CRTC2, CRYBB2, CSPP1, CSRP2, CTDSP1, CTDSPL2, CTHRC1, CTNNAL1, CTNNB1, CUL4A, CXCL1, CXCL6, CYTH2, CYTH3, DAB2IP, DAPK1, DAPK3, DBNDD2, DCAF7, DDB2, DDIT4, DDX41, DEGS1, DENND4C, DERA, DHFR, DHRS13, DIAPH2, DIPK2A, DISC1, DNAJB6, DOC2A, DPCD, DPYSL2, DPYSL3, DRAM1, DSC2, DTL, DUSP1, DYRK2, E2F7, ECE2, ECT2, EEF1AKMT3, EFEMP2, EFNA3, EGFR, EGLN1, EHBP1L1, EHD2, EIF4EBP1, ELFN2, ELL2, ELP5, EMP3, ENO1, ENO2, ENOSF1, EPAS1, EPHA2, ERCC5, ERGIC1, ETS1, EVA1A, FADS2, FAM107B, FAM117B, FAM162A, FAM219A, FAM234B, FAM53B, FANCI, FAS, FAXC, FBRSL1, FBXL16, FBXL3, FBXO17, FBXO32, FBXO42, FGF11, FGF12, FGFRL1, FHL1, FJX1, FLNA, FNBP1, FOXD1, FOXE1, FOXM1, FOXN3, FSCN1, FTSJ1, FZD1, GAB2, GADD45A, GAL3ST1, GALNT18, GAPDH, GBE1, GCLC, GEMIN7, GGA2, GLIS2, GLTP, GMCL1, GNA13, GPER1, GPR161, GPRC5A, GPRC5B, GRK3, GRSF1, GSK3B, GSN, GYS1, H1-2, H2AC18, H2BC5, H3-3B, HILPDA, HIVEP2, HJURP, HK1, HK2, HNF1B, HNRNPDL, HOOK3, HS3ST3A1, HSD3B7, HSPA12A, ICAM1, IER3, IER5, IER5L, IFIT2, IFITM10, IFNAR1, IFNGR2, IFT74, IGFBP3, IKBIP, IL17RA, IL1RAP, IL6, IMP3, IMPDH1, ING1, ING2, INSIG1, INSIG2, IRAK1, IRS2, IRX3, ISG20, ITGA3, ITGB2, ITGB5, JAK1, JMJD6, JPT2, JUN, JUND, KAT2B, KBTBD11, KCMF1, KCNIP1, KCNIP3, KCNMA1, KCNMB1, KCTD11, KCTD15, KCTD3, KDM2A, KDM2B, KDM5B, KIAA0513, KIAA1671, KIAA1958, KIF11, KIF18B, KIFC1, KLF13, KLF6, KNTC1, KRABD3, KTN1, LACTB, LAT, LDHA, LDHC, LEMD1, LGALS1, LGALS3, LHFPL2, LHFPL6, LNPK, LONP1, LOX, LOXL2, LPCAT1, LRRC61, LSR, LUC7L, LURAP1L, MAFF, MAFK, MAP2K1, MAP3K21, MAP3K3, MAP3K4, MAP3K7CL, MAPK1, MAPK7, MAPK8IP3, MARCHF6, MARCHF9, MASTL, MBD2, MCM5, MEF2D, MELK, MEX3D, MFNG, MFSD12, MGAT5, MGLL, MICAL3, MIMS1, MITF, MKLN1, MKRN1, MLLT3, MLYCD, MMP24, MNS1, MOB3A, MPI, MPP1, MRGBP, MRPL37, MRPS6, MSANTD3, MSMO1, MTCL1, MTFP1, MTHFD1L, MTMR1, MTUS1, MUC1, MXI1, MXRA7, MYADM, MYBL2, MYC, MYH10, MYH9, MYOF, N4BP2L2, NARF, NCAPG2, NCKIPSD, NDC1, NDRG1, NEDD4, NEFL, NEK6, NEURL3, NEXN, NFIA, NFIL3, NFKBIA, NHS, NIBAN2, NID1, NIPA1, NIPAL3, NOL3, NR1H4, NR3C1, NRSN2, NT5DC2, NTAN1, NUAK1, NUDT18, NUSAP1, OGFR, OIP5, OLFML2A, ORC1, OSBPL10, OSMR, OXSR1, P4HA1, P4HA2, PACS1, PADI1, PAGR1, PALM2AKAP2, PAM, PAN3, PANX2, PAQR4, PAX2, PAXIP1, PBOV1, PCGF5, PCIF1, PDCD10, PDGFC, PDIA3, PDK1, PDK2, PDLIM2, PDXP, PEA15, PEDS1, PERP, PEX3, PFKFB3, PFKP, PGAM1, PGK1, PGM1, PGM2, PGPEP1, PHC2, PHF13, PHF19, PHF21A, PIGH, PIH1D1, PKM, PKMYT1, PLAGL1, PLEKHA8, PLEKHO1, PLIN2, PLOD2, PLP2, PMEPA1, PMP22, PNMA2, PNRC1, POFUT4, POGLUT3, POLE, POLG, POLR2H, POU5F1, POU5F1B, PPFIA4, PPP1CC, PPP1R13L, PPP1R14B, PPP1R16A, PPP1R3B, PPP1R3C, PPP2R5B, PPP3CC, PPTC7, PRC1, PRELID2, PRKAA2, PRKAR1B, PRR11, PRR7, PSG7, PTP4A2, PTPN14, PTTG1IP, QKI, QSOX1, RAB11FIP5, RAB20, RAB3B, RAB42, RAB6C, RAB9A, RABGEF1, RACGAP1, RAD51, RAP2A, RAPGEF1, RAPH1, RASA3, RASSF1, RASSF2, RASSF7, RAVER1, RBM15B, RBPJ, RCC2, REC8, RERG, RETREG1, RFC1, RGMB, RHOF, RIC1, RIC8A, RIMKLA, RIN2, RIPK4, RIT1, RNASET2, RNF126, RNF149, RNF169, RNF24, RNF4, RRAGA, RRAS2, RRP1, RUNX1, RYBP, SACK1H, SAMTOR, SAP30, SAV1, SCARA3, SCD, SDC1, SEC14L1, SEC61G, SELENOH, SEMA5A, SEMA5B, SEMA6A, SERPINE2, SERTAD2, SGF29, SGSM2, SH3GL1, SHANK2, SHFL, SIAH2, SIRPA, SLC10A3, SLC15A4, SLC16A1, SLC1A1, SLC22A5, SLC25A29, SLC25A36, SLC26A6, SLC29A4, SLC2A1, SLC31A2, SLC35E1, SLC35E3, SLC38A1, SLC38A2, SLC39A1, SLC39A13, SLC39A14, SLC39A8, SLC3A2, SLC43A3, SLC6A8, SLC7A5, SLCO4A1, SLX9, SMAD7, SMOX, SMS, SMTN, SMURF2, SMYD2, SNTA1, SNX33, SOAT1, SOD2, SORBS3, SOWAHC, SOX12, SPAG1, SPAG4, SPATA2L, SPG7, SPHK1, SPIRE1, SPNS2, SPRED2, SPRY1, SRGAP2, SRSF3, STARD13, STARD4, STBD1, STC2, STK10, STK39, SUMO3, SUSD1, SWAP70, SYNC, SYT12, SYTL2, TAB2, TACC1, TACC3, TANC2, TBC1D8, TBC1D9B, TCF19, TCF3, TENT4A, TES, TESK1, TEX10, TGFA, TGFB1, TGIF2, THBD, THOC6, TICAM1, TIPARP, TK1, TLCD3A, TMEM102, TMEM120B, TMEM185A, TMEM41B, TMEM44, TMEM45A, TMSB10, TMSB15B, TMX1, TNFAIP3, TNFAIP6, TNFAIP8, TNFRSF10D, TNIP1, TNNT1, TOB2, TP53BP2, TPD52, TPI1, TPM1, TRAF3, TREX1, TRIB3, TRIO, TRIOBP, TRIP13, TRPC1, TSC22D2, TSHZ3, TSR1, TTYH3, TUBA4A, TUBA8, TUBB, TUBB3, TUBB4B, TUBB6, TXNRD2, TYMS, UAP1, UBA6, UBALD2, UBE2J1, UBE2O, UHRF1, UIMC1, UPRT, USP1, USP31, USP36, VDAC1, VEGFB, VIM, VKORC1, VPS13D, VPS26C, WAC, WDR43, WDR45B, WDR54, WDR90, WSB1, WTAP, YEATS2, ZC3H7A, ZFP82, ZFP91, ZFTA, ZHX2, ZMIZ2, ZMYM2, ZNF114, ZNF229, ZNF292, ZNF296, ZNF367, ZNF48, ZNF496, ZNF581, ZNF629, ZNF655, ZNRF1, ZP1, ZSWIM5, ZYX
Column: Supplementary_Data3.xlsx-KRIEG-KRIEG_HYPOXIA_NOT_VIA_KDM3A
Caption: downloaded from the Gene Set Enrichment Analysis (GSEA) database (http://www.gsea-msigdb.org) and are listed in **Table SII**  Supporting Data

Genes (237): ABCB1, ACAT1, ADM, ADORA2B, AK2, AK3, ALDH1A1, ALDH1A3, ALDOA, ALDOC, ANGPT2, ANGPTL4, ANXA1, ANXA2, ANXA5, ARHGAP5, ARSL, ART1, BACE2, BATF3, BCL2L1, BCL2L2, BHLHE40, BHLHE41, BIK, BIRC2, BNIP3, BNIP3L, BPI, BTG1, CA12, CA9, CALD1, CCNG2, CCT6A, CD99, CDK1, CDKN1A, CDKN1B, CITED2, CLK1, CNOT7, COL4A5, COL5A1, COL5A2, COL5A3, CP, CTSD, CXCL8, CXCR4, DDIT3, DDIT4, DKC1, DR1, EDN1, EDN2, EFNA1, EGF, EGR1, EIF4A3, ELF3, ELL2, ENG, ENO1, ENO3, ENPEP, EPO, ERRFI1, ETS1, F3, FABP5, FGF3, FKBP4, FLT1, FN1, FOS, FTL, GAPDH, GBE1, GLRX, GPI, HAP1, HBP1, HDAC1, HDAC9, HERC3, HERPUD1, HGF, HIF1A, HILPDA, HK1, HK2, HLA-DQB1, HMOX1, HMOX2, HSP90B1, HSPA5, HSPD1, HSPH1, HYOU1, ICAM1, ID2, IFI27, IGF2, IGFBP1, IGFBP2, IGFBP3, IGFBP5, IL6, INSIG1, IRF6, ITGA5, JUN, KDR, KRT14, KRT18, KRT19, LDHA, LDHB, LEP, LGALS1, LONP1, LOX, LRP1, MAP4, MET, MIF, MMP13, MMP2, MMP7, MPI, MT-CO1, MT-CO2, MUC1, MXI1, NDRG1, NFIL3, NFKB1, NFKB2, NOS1, NOS2, NOS3, NR3C1, NR4A1, NSG1, NT5E, ODC1, P4HA1, P4HA2, PAICS, PDGFB, PDK3, PFKFB1, PFKFB3, PFKFB4, PFKL, PGAM1, PGF, PGK1, PGK2, PGM1, PIM1, PIM2, PKM, PLAU, PLAUR, PLIN2, PLOD2, PNN, PNP, POLM, PPARA, PPAT, PROK1, PSMA3, PSMD9, PTGS1, PTGS2, QSOX1, RBPJ, RELA, RIOK3, RNASEL, RPL36A, RRP9, SAT1, SERPINB2, SERPINE1, SGSM2, SIAH2, SIN3A, SIRPA, SLC16A1, SLC16A2, SLC20A1, SLC2A1, SLC2A3, SLC3A2, SLC6A16, SLC6A6, SLC6A8, SORL1, SPP1, SRSF6, STC2, SYT7, TBPL1, TCEAL1, TEK, TF, TFF3, TFRC, TGFA, TGFB1, TGFB3, TGFBI, TGM2, TH, THBS1, THBS2, TIMM17A, TNFAIP3, TP53, TPBG, TPD52, TPI1, TXN, TXNIP, UMPS, VEGFA, VEGFB, VEGFC, VIM, VPS11, VPS51, XRCC6, ZNRD2
Column: Supplementary_Data3.xlsx-WINTER-Table_SII_Hypoxia-related_genesets_from_GSEA_database
Caption: downloaded from the Gene Set Enrichment Analysis (GSEA) database (http://www.gsea-msigdb.org) and are listed in **Table SII**  Supporting Data

Paper: PMC9218734
